Paper: PMC4475674
Gene lists read by software from the paper's tables and supplementary files (Rummagene). Names were converted to human gene symbols, whatever the organism studied; row order is not kept.

Column: v1.xml-Table_1-S_cerevisiae
Genes (13): ATG10 ATG101 ATG12 ATG13 ATG14 ATG3 ATG5 ATG7 PIK3C3 PIK3R4 RB1CC1 ULK1 WIPI1
